Paper: PMC2910183
Source: Rummagene, which extracts columns of genes from supplementary tables. Genes are given as human symbols even where the study used another organism, and not in the table's order.

Column: v1.xml-Table_1-ECG_traits_Locus
Genes (25): ADGRD1 ARHGAP24 ATP1B1 CD34 CDKN1A DKK1 GJA1 KCNE1 KCNH2 KCNJ2 KCNQ1 LITAF MEIS1 MYH6 NDRG4 NKX2-5 NOS1AP PLN RFFL RNF207 SCN10A SCN5A SOX5 TBX5 WNT11
